Paper: PMC8146034
Source: Rummagene, which extracts columns of genes from supplementary tables. Genes are given as human symbols even where the study used another organism, and not in the table's order.

Column: life-11-00386.nxml--Gene_Name
Caption: cortex revealed that long-term low-dose copper treatments lead to abnormal expression of 17 proteins (**Table 1**)  Summary of dysregulated mitochondrial proteins (protein name and acronym, UniProtKB code and gene name) either in the cortex of copper-exposed mice [33] or in the hippocampus of triple-transgenic mice models of AD (3xTg-AD) [34]. Their expression levels are reported as increased (⇑) or decreased (⇓). Protein alternative names and reference codes are given in Table S2NDUFV1UQCRC2ATP5PDHSPA9HSPA5NDUFA1NDUFS2NDUFS8CKMT1ACLYMDH2PDHA1PDK2UQCRFS1COX5ACOX5BVDAC1VDAC2
Genes (17): ACLY ATP5PD COX5A COX5B HSPA5 HSPA9 MDH2 NDUFA1 NDUFS2 NDUFS8 NDUFV1 PDHA1 PDK2 UQCRC2 UQCRFS1 VDAC1 VDAC2
